Paper: PMC3176406
Source: Rummagene, which extracts columns of genes from supplementary tables. Genes are given as human symbols even where the study used another organism, and not in the table's order.

Column: 262_2011_Article_1028.nxml--Number_patients_median_range
Caption: esophageal and gastric cancer shows Th2 skewing and significant elevations of the Th2 cytokine IL-1**3**  Bio-plex assay of plasma cytokines in controls and cancer patientsIL-2IL-4IL-5IL-6IL-10IL-12 (p70)IL-13IL-17GCSFIFN-γaTNF-αaVEGFa
Genes (9): IL6, CSF3, IL10, IL17A, IL2, IL13, IL5, IL4, VEGFA
